Paper: PMC8548578
Source: Rummagene, which extracts columns of genes from supplementary tables. Genes are given as human symbols even where the study used another organism, and not in the table's order.

Column: Data_Sheet_2.xlsx-S2-Unnamed_5
Caption: 83,174 SNVs for MAE analyses, with a median number of 287 SNVs per cell (**Supplementary Table 1**)  Click here for additional data file
Genes (373): HPS5, COPA, CBX3, PBRM1, TCF12, EXOSC10, TMEM62, CSGALNACT2, ARMC10, ULK4, PLBD1, DGKD, ARMC2, DAB2IP, RRBP1, WDR45B, ANAPC1, TXNRD1, UBC, LPP, ATAD5, CBLB, TMEM131L, SIRAL2, MUC6, EFCAB13, GALNT2, FOXJ3, CNTNAP2, TMCC3, DNAH12, ZNF525, MAP2K3, CD47, MAP3K5, QRICH1, TYW1B, ANKRD36, TBP, UBAP2, GRB2, SLC15A4, UBA2, ROCK1, PIGN, APOLD1, HECTD4, ELP5, EIF2AK3, ATXN10, ARHGAP15, ERGIC1, SLC2A3, YTHDC2, OGFOD3, AHCTF1, DNMBP, B4GALT5, SPNS3, CHLSN, SORBS1, WDR43, AFF3, TPK1, SNX25, SLC44A1, ZCCHC8, PIK3C2B, TRIM22, ZNF7, DENND1A, ZNF675, MPZL3, HDAC3, CCSER2, APP, DSTYK, EFCAB3, EIF2B3, NACA2, EED, BAIAP2L1, CAMK1D, HSD17B4, MAP4K4, DGKI, TECR, VPS41, PPP3CA, KMT2C, ATF3, ARID5B, NBEAL1, SELENBP1, CHIC2, PEAK3, MTUS2, PITPNA, SERINC5, PRMT9, SWAP70, ZC3HAV1, SLC39A11, GIGYF2, SEMA5A, POLD3, ZNF738, PDE3A, CENPK, PRKCB, AK2, PFDN1, NDUFS7, KCNG3, CISD2, DERA, RNF13, SLC7A5, NAP1L5, RLN1, WASF1, PIGB, EIF4G3, SLC71A2, WDR48, SLC25A21, RPL21, ZP3, C11orf24, RASSF2, IGF1R, ZNF484, GPLD1, NR6A1, MCM9, TUBGCP3, UBE2D2, TSPAN16, CCDC50, GNL3, DIP2B, CPSF6, UBXN7, PRKN, SYK, BPTF, TM2D1, MTG1, SLC2A1, ZHX2, EEF1AKMT2, ZFR, ACER3, ENOX1, ECD, STK17B, KLHL2, HPCAL1, ABCA1, HLA-DQA2, AKAP12, PAM, SYNJ2, OSBPL10, ARID1A, MED15, NPIPB15, IFITM3, MAN2C1, PAX5, HLA-DRB1, MICU2, HLA-B, NPIPA5, DPM2, CEP85L, EIF4EBP1, ZNF567, COP1, TTC3, ADA2, BTAF1, CNPY3-GNMT, PHACTR4, HLA-A, SNX29, WWP2, CASP1, PDPR, CACTIN, HLA-DQB2, UTRN, RPL27A, PARP4, PPFIBP2, SRSF3, CTNNA2, HMBOX1, CORO1C, PPP3R1, CSMD3, TRAPPC9, OGDH, SAMD12, MKRN2, IMMP1L, AKAP13, CHD2, TNKS, ABRAXAS2, GANAB, BRD2, CNR2, CCDC66, GPR107, ZNF146, RPS14, DACH1, AFG2A, ATP5MGL, CARM1, GTF2F2, PFKP, RTN4IP1, SMARCA5, DNMT3L, CSGALNACT1, USP15, MARCHF3, TSPAN9, TYW1, WDR70, CCR6, PCNP, ZNF468, IPMK, EML5, SNU13, PABPC1, SLC41A3, CCDC28A, TRIM44, ACADM, LEMD2, SUZ12, SMARCA2, CDK11B, RSF1, AGPS, FASTKD2, AQP11, HLA-DRB5, NWD1, UBB, KPNA4, PIH1D1, GMPS, SSU72, REN, NFIA, SERPINA1, COX19, RAB18, LONP2, CACNA2D3, KMT2E, ZNF783, SPG7, BKGD, NPAT, SLC6A6, GABRB3, ARSG, DOCK10, ZNF83, NRG1, ATP6V1C1, WDR4, UTP20, MICAL2, RNF213, USP37, PPP4R2, EZR, SSBP3, FNDC3A, EFCAB10, WASHC1, KIF2A, ZFAND3, IRAG2, WDFY1, ST6GAL1, PLCG2, CMC1, RACK1, ETS1, CD3G, MAP3K2, MARK3, RASA3, BCL2, SFI1, ADAM20, LARGE1, DDX17, MICB, THSD4, RPF2, GOLGA4, WWOX, YES1, PPDPF, PLEKHH2, HSF2, ZNF266, NPRL3, TAF1B, ATP9B, ASAP1, ATG7, HSPA8, LMNB1, SLC4A4, HLA-DQA1, TDG, ZNF292, BIN3, WDR20, PRKRA, TPP2, UVRAG, INO80, CDK14, BID, ZNF286A, TBL1XR1, SAP30BP, KLHDC8A, SYTL3, NRIP2, ADIPOR2, CPPED1, B4GALT7, ZNF331, ACOXL, NRBP1, PACS1, ANKRD13D, CEP192, ZNF486, GPD1L, UBE2K, KATNBL1, IL32, AAK1, SLC12A6, SECISBP2L, MACF1, TNFRSF10D, CERS6, MPP7, PTPRS, GTF3A, PARVA, MSI2, USP6, GBA3, TIMCC, DUOX1, MTIF3, PRPF8, RPS6KA2

Column: Data_Sheet_2.xlsx-S3-Unnamed_5
Caption: 83,174 SNVs for MAE analyses, with a median number of 287 SNVs per cell (**Supplementary Table 1**)  Click here for additional data file
Genes (233): SYNJ2, CNTNAP2, TPK1, TMEM131L, CARM1, IL32, GTF2F2, PFDN1, ANKRD11, CD47, CASP7, UBE2D2, COG3, NUP210, LRRFIP1, PZP, TMBIM4, LCLAT1, MAN2C1, ZNF146, PBRM1, NPAT, GPD1L, PABPC1, UBAP2, CAMK1D, WASF1, SNX25, GIGYF2, NFIA, GTF3A, DGKD, HLA-DQA2, CISD2, KMT2E, DOCK10, SPG7, SSU72, BTAF1, HLA-DRB5, ACER3, NPRL3, TFDP2, PLCG2, ANKRD13D, PRKCB, MTSS1, UBTD2, USP6, CBX3, SLC71A2, IQGAP1, ZNF331, ZNF7, LMNB1, SERINC5, UBC, TOMM7, SNU13, UBB, WWOX, RPS14, MYOM2, CHLSN, AK2, IRAG2, PPP6R3, ZNF83, IQCN, GALNT2, NDUFS7, PITPNA, ATP9B, WDR48, GMPS, TRIM44, GANAB, EED, DDX17, EIF2AK3, TXNRD1, UBE2K, CERS6, SRSF3, TBP, ARID1A, IFITM3, RAB18, YTHDC2, FOXJ3, BRD2, MAP3K2, RPL21, PPP4R2, TAF8, PCNP, ZCCHC8, CSGALNACT1, WDR45B, RPF2, ARID5B, SFI1, SLC12A6, SNX29, MAP4K4, HLA-DQA1, ERGIC1, ZC3HAV1, CHEK1, MTUS2, MCM9, EML5, CNPY3-GNMT, THSD4, RFTN1, SYK, DERA, TM9SF4, TNKS, CCDC50, DGKI, TDG, KPNA4, PLEKHH2, TSPAN16, PRPF8, ZNF783, CFLAR, FNDC3A, TSPAN9, EIF4EBP1, APOLD1, CPPED1, YES1, ROCK1, SKP1, ZFAND3, PNPT1, PIGN, AKAP12, PACS1, ADA2, ARHGAP15, CCR6, EZR, FASTKD2, OSBPL10, TAF1B, RACK1, NRBP1, SERINC1, WASHC1, SAMD12, HPS5, ABCA1, CDK11B, SELENBP1, ZNF738, TTC3, SLC2A3, CHIC2, RSF1, TIMCC, RIF1, SMARCA2, WDR20, CPSF6, TCF12, FRA10AC1, HLA-DRB1, PPFIBP2, TUBGCP3, PIH1D1, SLC2A1, APP, SLC7A5, HMBOX1, BPTF, RCSD1, ATP5MGL, CNR2, HLA-B, RASA3, SLC25A21, DOCK8, PIK3C2B, PPP3R1, HLA-A, PAX5, MOB1A, RNF13, ZC3H3, GAS7, KLHL2, NBEAL1, RPSA, TBL1XR1, BCL2, MACF1, ZNF567, DACH1, MICB, MPHOSPH6, ARL15, LEMD2, WWP2, UBXN7, DIP2B, BORCS5, DNMBP, PDE3A, CDK14, PPDPF, CCSER2, TECR, SERPINA1, ATF3, CHD2, INO80, KLHDC8A, NACA2, KMT2C, ZNF292, UVRAG, HLA-DQB2, AHCTF1, ZNF266, AFG2A, SMARCA5, ETS1, MAP2K3, SUZ12, PEAK3

Column: Data_Sheet_2.xlsx-S4-Unnamed_5
Caption: 83,174 SNVs for MAE analyses, with a median number of 287 SNVs per cell (**Supplementary Table 1**)  Click here for additional data file
Genes (67): SDE2, NOP10, KLRB1, GAPDH, HLA-DQA1, PTMA, GSTP1, NOP53, AHSP, GTF3A, HMGB2, H4C3, RPS17, SERPINE1, SRGN, PAM, HLA-DMB, STK10, EXD3, YES1, RPL27A, SRP14, SRSF3, DCTN6, CCL5, RPL13, SUZ12, ALDH16A1, SYNCRIP, HLA-B, PRKCB, CD36, CD52, GNAS, CYBA, PXDN, TOMM22, B2M, GNLY, NKG7, GNB5, SPIN1, IGLL1, SRM, SHE, EEF1D, RPL14, HLA-DPA1, NUCLEOLIN, EIF5A, NCK2, SLC25A16, NARF, PITPNA, CCL20, DDX23, SRP9, PDZD8, MZT2A, CD79B, CDK19, CLEC11A, SUMO1, LIME1, LBR, AGPAT5, CNN2
